Gene lists read by software from the paper's tables and supplementary files (Rummagene). Names were converted to human gene symbols, whatever the organism studied; row order is not kept.

Genes (7): COL3A1, CXCL8, DCN, IGFBP5, KIT, THBS1, TIMP3
Column: 12885_2020_Article_7372.nxml--Gene_symbols
Caption: combined scores greater than 0.4 was generated by Cytoscape, which contained 68 nodes and **1**  Details of seven hub genesCXCL8THBS1COL3A1TIMP3KITDCNIGFBP5

Paper: PMC7487637
